Paper: PMC9763339
Gene lists read by software from the paper's tables and supplementary files (Rummagene). Names were converted to human gene symbols, whatever the organism studied; row order is not kept.

Column: 41598_2022_Article_26037.nxml--Gene_symbol
Caption: screen of a human placenta cDNA library, as previously done for other L. monocytogenes nucleomodulins9,**1**  Results of Y2H screens of interactors of InlP or Lmo2027(A) InlP Y2H screen (this study)ZFP1RBM5DNMT3ATHAP5ZNF462SIRT6MAEAREREZNF142RPL5NF1QSCN6 / QSOX1MMP15CLIP4(B) Lmo2027 Y2H screen (this study)DNAJB5PDS5CAPN7SMURF1(C) InlP Y2H screen by Farrala et al. (2018)34TSHZ1AEBP1NAB2THAP3NAB1SAFBZNF653SP3ZNF711CDC27ZNF283EXOSC3RPL7APHF23RPS8COLGALT1EPS8L2AF6
Genes (34): THAP3 DNAJB5 SAFB AEBP1 AFDN CDC27 EXOSC3 RBM5 ZFP1 RERE RPL7A TSHZ1 THAP5 MMP15 COLGALT1 RPL5 RPS8 NF1 CAPN7 ZNF283 SMURF1 CLIP4 PHF23 ZNF653 SP3 NAB1 ZNF142 ZNF462 NAB2 DNMT3A ZNF711 MAEA EPS8L2 SIRT6
